Gene lists read by software from the paper's tables and supplementary files (Rummagene). Names were converted to human gene symbols, whatever the organism studied; row order is not kept.

Genes (1296): MIDN, SLC29A1, PRKAB2, RFC1, ST8SIA1, ARL2BP, RILPL1, FOXK1, SUN2, IL6R, PRRC2B, HSPG2, DERL3, HAGHL, GRAMD4, WNK1, SLC67A2, TENT4A, PDE4A, ARHGEF12, RELT, AGRN, TNRC6A, FNIP2, PAFAH1B2, NRAS, TNFRSF1A, DPP7, ERO1A, TNIK, RNF128, POLE4, AARS1, CX3CR1, DCAF12, CCNG2, ASTN1, TRUB1, SDC2, MED20, HS2ST1, KDM5B, CRTC1, RTN4RL1, CASP9, B3GAT3, ARMC10, SLC66A1, STUM, EML1, NTMT1, PODXL, FBXO28, YWHAG, UBE2H, EIF5A2, ATXN1L, FOCAD, AK3, FRMD5, SLC1A5, EPHA4, IL33R, ZCCHC2, CPEB1, PLEKHA1, NACC2, TSC22D2, CRAMP1, TAF8, FCHSD2, SMC6, ARL5B, GNG7, SLC40A1, LPGAT1, TRAF6, STARD4, PAIP2B, ADCY6, C1QTNF1, PKDCC, ZKSCAN1, EP400, GRM7, HEG1, ASH1L, QSER1, CEMIP2, ICAM2, NSUN2, CTBS, LPCAT3, CAMK2B, THUMPD1, HS1BP3, SRP14, FBXL19, NCS1, CEP170, PSKH1, STAG2, CD99L2, ATRX, PPP1R15B, EXOSC6, DDX17, EGR2, RNF38, PCDHGA11, UBE2L3, PCDHGA10, ZBTB34, NAP1L5, TET1, PDCD7, DERL1, SLCO2A1, MAFG, NFIX, EFNA1, PFDN1, TSPAN4, HRK, ELOA, WBP1, CXCR4, RABGAP1L, CEP164, PTPRF, UBR2, ELP4, TOP2A, PRUNE1, ANK2, SATB1, SLC29A3, MICU1, CXADR, CASR, LATS1, ABL2, G3BP2, ARHGAP31, TBX15, CUL1, EHD3, VAMP3, CDH5, MAGI1, TNPO2, BLCAP, MAPK1, LUC7L, FAAP20, ZWINT, FLRT2, MAP3K2, TNFRSF12A, CTHRC1, RRM2B, PCDHGC3, ENC1, CTSZ, SAP30L, NFATC2, PYGB, TM9SF4, PSAT1, PRRG3, MCL1, CFLAR, NADK, DIO2, CMTM7, EPN2, NAA25, GAS2L1, TM9SF1, MBP, SLC38A10, SCAND1, PCDHGA7, PCDHGB6, GXYLT1, RFX4, NUB1, SCUBE3, SH3RF1, MRFAP1, RALGAPB, NAAA, RMDN3, EZH1, ZDHHC15, SLC17A7, CAV1, FRS2, IER2, TMEM62, TBC1D22B, LIF, PNPO, KRT222, CTNNB1, ZC3H11A, TMEM185B, LY9, PLPP6, PRR12, P4HA1, RHOQ, GPC1, PPCS, QPCTL, SEC16A, CAPRIN1, ABCC3, PAWR, KCNB1, SPEG, AP1S2, SPOP, FERMT2, TUSC2, CPEB3, ATIC, NF1, ACVR1B, TRIM33, CDCA5, MGAT3, FKBP5, FOXP4, SH3BGRL2, SMIM7, CHCHD2, PTGS2, NAPB, UBE2R2, SYNJ2BP, MLEC, RSL1D1, LRRC75A, PRMT2, ACTR2, SLC2A3, MOB1B, SLC35E2B, OPALIN, SCN4B, LATS2, TAOK1, VAMP8, ATAD3A, ACAP2, EGLN2, EIF4G1, KCNK6, NAV1, ZFP36, TMEM201, AP4E1, SPR, MTX1, BACH1, FOXO1, RASSF5, NUBP2, SLC35C1, ATP11A, GRIA4, KLF6, KREMEN1, NFIC, NACC1, NTRK2, SLC13A3, ADAM22, TMOD2, GRB2, RAD51, ARC, HNRNPUL2, CISH, NUP93, SEMA4F, KIF11, DZANK1, TRNP1, RAB43, KIF1B, TBP, CTTNBP2, PHACTR1, ACIN1, B4GALT5, PRKACB, KDM4B, AKT3, ANXA4, SSX2IP, SELENOW, ZFX, ALDH3A2, SERBP1, EDEM3, MAP1B, SPTB, FPGS, LRRC47, PCLO, EBNA1BP2, RUNX1, PTK7, JTB, MLLT1, DENND5B, RCE1, NOTCH1, RNF168, MAU2, BIRC5, ANTXR2, METAP1, SHARPIN, PCDHGC5, DMWD, MRTO4, GPRC5C, DUSP4, PDGFB, MFGE8, RAB30, ABI2, RFX3, EPOP, PDZD8, PATZ1, WDR13, CLEC16A, EN2, BCHE, MAPKBP1, ZMIZ1, CHMP5, RAC2, HARS2, FRMPD4, RPL7L1, RNF145, MAPK14, CDR2L, UBE2G2, PCDHGA5, ST8SIA3, ARFGAP1, EPCAM, POLA1, ILDR2, BLNK, IFI44, PTGES3, CLASP1, MGLL, RPL41, PPP3CA, COMMD8, NR5A1, SLC30A1, RRM2, SPIN1, TCF7L2, EIF4E3, LDB1, STRIP1, NUP50, ARFIP2, HM13, EMP1, GAB1, DCTN2, PLEK, KIRREL3, USO1, COQ5, DOT1L, ARHGEF15, BSN, ATRN, GINS4, ABLIM1, RBM43, PPARD, BMPER, NID1, AMOTL2, TRMT10A, CSNK1D, PCDHGA6, DHCR24, ORC2, PLEKHM1, AJUBA, GLE1, HSPD1, ARRDC4, DDI2, IL17RD, SPPL2B, BTBD7, GPALPP1, TMX2, CREB3L1, NSD3, SUMO3, ARHGEF2, SRGAP3, ITPRIPL2, TM9SF3, ARL4C, PCDHGB2, ELK3, SLC35E1, LPAR6, SLC71A1, LIMK2, CBFB, HELLS, YTHDC1, ZFP91, CDCA4, RHOA, SLC4A4, OXCT1, TNF, RAB5A, CAMK2A, RAP1GAP2, FAM184B, BZW1, THAP11, RGS8, SYNGR1, AKTIP, CLDN12, SNX21, HCFC2, MSI2, SCD5, COX15, PCDHGA3, GPM6A, HSPA4L, SNW1, ICAM1, TRPS1, RMND5B, FXYD6, TOLLIP, PITPNB, TBL1XR1, USP2, CADM1, PARVA, CLINT1, CPD, MAPK8IP2, BRD3, IL6ST, RRN3, COMT, MRPS26, DKC1, PITPNA, BIRC6, NFIA, SRP68, COG7, MFF, MTMR4, SOS1, HDAC5, TMED9, NDRG1, IGF2, GDF1, CTDSP1, MIGA2, DYNC1H1, PREX1, MFN2, EHBP1L1, INSIG1, MYSM1, ERLEC1, ANAPC7, PWWP2B, PRIMPOL, FAM20A, ZCCHC24, PLOD1, UTP15, TERF2, AMOTL1, GPSM3, LINGO3, PLK1, DCUN1D4, PCDH19, DERL2, HIPK1, MIS18A, CNTN2, FAF2, NRXN3, TSKU, TMEM65, DCTN4, NTN1, TGFBR3, RBFOX3, CTU1, ANKFY1, SAMD4B, FBXW8, RFX5, ZMIZ2, MID2, GNA12, TOB2, ELFN2, SLC38A7, CDK8, DDIT4, ADAM17, AKT1, AGPS, GFPT1, SORT1, CEP63, MAPK8IP1, DNAJC3, FBXO3, TLE3, TTPAL, EYA3, PCDHGA1, SAMHD1, BLTP3B, DDOST, ATXN7L3B, RPS6KB2, LURAP1L, TLE5, EIF4A3, ZFAND3, BNIP2, STXBP1, ADNP, ATP8B2, RNF125, KCNJ10, PTX3, PLPP1, ZFYVE26, ADRB2, TRIO, SWAP70, ARL6IP1, BPNT2, TEF, EFNA2, TPPP, CD82, IGF1R, TTC19, PHF8, RRAS2, RNF20, GDPGP1, MEIS2, CACNA1A, GPR153, B3GNT2, CLCN4, ACVR2A, FAM89B, WASHC1, NME6, HIPK3, KLHL21, CPSF2, CDC50B, DPP6, VPS33A, SMG7, AK2, CD93, TSPAN31, CSDC2, E2F3, KDELR3, ELF1, SLC15A4, PTPN1, MAPK1IP1L, IL10RA, CTIF, HUS1, SLC6A9, SH3PXD2B, ARL8B, EIF3B, CTDSP2, SNPH, TM6SF1, KLF12, PTP4A2, NSF, ARPC1A, SIN3B, CLN6, APLNR, FAT3, DDX42, SMARCD2, KLHDC8B, SHKBP1, POLR2I, RSAD2, PDZD2, SLC23A2, CEP350, ITSN1, GPR68, KIF3B, LARP6, MFHAS1, ATP6V0A1, ABHD5, PCDHGC4, FBXL14, NUP62, EFNB2, BCL11A, G2E3, CTSB, SMAD5, HYOU1, USP12, HGS, KAZN, FNBP1L, LSG1, PHF24, ABCA1, NBEA, RAB11FIP1, RASL11B, FBXO32, LGALS3BP, PHF3, CALM2, PLA2G15, TMEM97, EEF2, DLGAP4, TGFBR1, KLHDC10, DMAC2, TTLL12, COPS2, SBNO1, TUB, MTMR6, ARHGEF1, CHMP2B, PDK2, CNNM3, MYO5A, ENTPD1, ATG14, LRRC3, SV2A, MAF1, AFG1L, SLX9, PPP6R3, YEATS2, SGPL1, ACOT2, FBXW11, RNFT2, PGRMC1, EVA1B, TMEM88, AK4, PCDHGA12, AFDN, RGS10, PHF13, GLIS2, CDC25A, LEMD3, AFF4, IWS1, DOK5, MVB12B, POMGNT1, MAP3K12, PPTC7, MBOAT2, CD300LB, RAB15, SLC7A10, TBC1D12, H1-0, ARPC2, PITPNC1, MAEA, STPG1, MYLK, SLC38A1, WBP2, LUZP1, GTPBP2, MRS2, MED13, INPP4A, PHETA1, DCAF15, TBL2, JUP, KLF16, SERINC5, TMEM43, CXCL12, PYGO2, WNT7A, MECP2, CCNA2, DNAJA1, KCNH1, ID3, RBPJ, RPA2, NECAB2, PXN, CEP43, ORC5, ADAMTS15, ELAVL1, PRDM4, SLC68A1, COA3, SAP30BP, SKI, ETNK1, JAK1, LIN52, VCPKMT, CSNK2A1, CDH1, SUSD6, MAP7D1, VEGFA, COL11A1, ELAVL2, AGT, SLC12A7, LMAN2L, FBXW5, TIRAP, RAP2B, CMTM6, SLC25A51, SZRD1, SP1, SEC22B, RAB23, CMC1, GMFB, SLC35B4, SMCR8, SRPRB, KCNC2, PDE4DIP, HELB, ATE1, IRS1, COX7A2L, KCNC1, MAOA, RAB33B, SDHA, NUDT1, PIP4K2B, INSR, MRAS, ABHD8, RNF214, MXD4, TSEN54, ROCK2, RNF44, GDNF, MYO7A, NOS3, MAP6, TM4SF1, SRGAP1, GABRA6, DAB2IP, CALM3, TTBK2, PCDHGB5, SAMD4A, ERG28, BCL9, RARA, ALG9, RTL8A, LRRC41, CS, SMUG1, ASAP1, PCNX3, CABLES2, FRMD4A, ZNRF3, STRAP, CCNT2, FOXJ3, SQSTM1, FAM107B, KIFBP, SLC25A23, HAUS6, GNAZ, ST3GAL3, GNAI3, NT5DC3, TSC22D1, NETO2, UGCG, ZBED4, TRIR, PHC1, ERMP1, SUCLA2, SCAMP2, ATG16L1, PIP5K1A, GLO1, RB1CC1, TMEM86A, ARF3, HOMER1, GPSM2, RNF170, SCAMP1, BDH1, TUBGCP3, RPTOR, CLOCK, AP1G1, PPP1R7, API5, AP2A2, AMOT, ADIPOR2, LMBR1L, CHN2, PID1, SCMH1, E2F4, CEBPB, MAP3K4, LMNA, MRPL46, HERPUD1, NUDT16L1, FSCN1, ZBTB41, STIMATE, LRRC8A, ASAH1, NIPAL3, SLC7A5, TBCD, MBTD1, TMEM127, ACSL4, GABRB2, GPR107, SSBP3, FAM117B, SLC44A2, IFFO2, STARD7, ANTXR1, TMTC3, HDLBP, DIP2B, MAP2K7, IKZF1, CARMIL3, BAZ2A, POC1B, L3MBTL3, FAM169A, RNF34, POR, ANGPTL2, ZFYVE27, KDM3A, AP1AR, TFDP2, SOCS5, PTPRE, TPD52, STX18, RPAP1, PCDHGA4, FGF13, MBD3, CYP51A1, ADGRB1, CTDNEP1, DYNC1LI2, PTPRJ, SYT7, NKX1-2, KHSRP, MYC, PRPF4, FZD2, LRPAP1, MANEAL, YWHAB, NSMAF, SAMSN1, PANK1, CERS1, PRKAA1, MAPK8, ATP9B, NEK7, KCNJ2, LRP5, FAM163A, TBCEL, CYRIB, PLAGL1, AGO2, PEMT, TMEM263, PNKD, SV2B, ARMC1, WDR77, SIRT1, SYT1, U2AF2, PPP3R1, SIK1, LTBP1, FBN1, CD320, LDLRAP1, IGFBP5, KCNC3, IRAK2, DLG2, RIN2, TTYH3, GNB4, RRAGD, PELI2, SLC17A6, PBX2, NFS1, SLC31A1, QKI, GNA11, OTX1, JPH4, XPR1, SF3B2, STX3, ADARB1, SPOCK2, MESD, PCDHGA2, FCHO2, BICD2, GOSR1, ELOVL1, PCDHGB4, TIPARP, TAF1C, WIPI2, MAP4, LLGL1, IKZF4, RAMAC, PALD1, MAP3K3, NEDD4L, NCKIPSD, CDK5R2, RPUSD2, EMC1, GLA, CLIC4, AZIN1, PHF2, TRMT11, NCEH1, RBM5, UBA3, DDX47, YAP1, COL5A1, LRRC58, LASP1, RHOC, METTL3, TIMM29, TNRC6C, IPO5, SLC38A2, HOOK1, VEZT, REEP5, NRP2, LRIG2, CXCL1, PTPN11, RNF122, TACC1, GNS, BCL7B, TNFRSF9, CCDC59, ING5, DGKZ, ASB13, LPIN1, NPEPPS, RBPMS, LMLN, BRD7, SYT3, PISD, COPS8, CDH11, TOMM70, PCDHGA8, YWHAE, PTAR1, SIL1, ZNF568, FSD1L, HDAC7, SFT2D2, STX7, TNS3, NOL10, KLF13, ACBD5, SEC61A1, GOLGA1, KLHL2, TMBIM6, TOPORS, LRCH4, EPHB3, NDE1, RGS20, ETS2, AHCYL2, SMOC1, SUSD4, PIGM, DMD, ACTR1A, MICAL1, NCF1, HSD17B11, RPIA, GALNS, EIF5B, ABCF1, DGCR2, ANKRD52, IVNS1ABP, TNFAIP3, SYBU, GALNT16, TMEM186, MTMR12, NLGN3, KCTD9, KDM2A, INIP, BBC3, TMEM161A, NUDT4, ZMYM4, H1-2, SELENOI, RNF8, LEMD2, PMAIP1, RASL10A, NCSTN, UBTF, ARPP21, PDIK1L, PLXNA2, DHRS3, PBRM1, SLF2, NFATC3, STC1, TEX2, LUC7L3, CDIP1, DNAJA2, ZNRD2, GNAQ, HDHD2, TCP11L1, HMGN1, AMN, ZBTB7B, SHISA7, GTF3C1, TRIM44, ELOVL5, BHLHE40, ARHGEF7, RANGAP1, CARHSP1, TOE1, TMEM183A, DNAJC27, NPAT, KLF9, RBL1, CLCN5, BRI3BP, CCDC50, LENEP, CDC42EP1, HMGA2, PPP4R4, KHNYN, SLC37A1, AEBP2, LRRC32, PKM, GINS3, SLC6A1, GPR17, CCNE2, CACNA1E, EFR3A, BST2, GPR137B, PCDHGB7, SRCIN1, NCALD, FOXP1, MSL1, AREL1, FLAD1, TNFRSF19, STX17, GLDC, ST6GALNAC6, BTBD3, GOSR2, FADS1, FAM131C, CBX6, SDC3, CORO1C, FAM171B, AKIRIN1, GUK1, DPYSL5, PCDHGB1, SEMA4D, ITGA3, VPS13D, ATP11C, PPHLN1, REXO4, YKT6, TWF1, SPPL2A, APC, TCF3, IGSF3, PDP2, CASTOR2, FAM133B, CRTAC1, KIF1A, PTPN12, TSG101, TNFRSF1B, BMF, RICTOR, TIMM44, MRPL20, NAP1L1, RND1, FHDC1, SPAG9, AAMP, EGLN3, GPRC5B, STK35, KLHL11, DVL2, LY6E, UBE2J1, PPP2R2C, SYNGR3, ASXL2, HINFP, HR, RANBP3, P2RY6, NECTIN1, INO80D, STAC2, PRPF18, PLK2, SCN2A, PRTG, SLC39A7, TRIB1, KNOP1, ZDHHC20, ERO1B, SMURF1, ARHGEF3, TNRC6B, TRIM71, SCAMP5, NECAB3, ULK2, FASN, DLL1, SIK2, LGR4, NR6A1, ARL4D, ESS2, PCDHGA9, F2R, GID4, TWSG1, EIF3L, MYH9, SIAE, WDR3, TRIM62, SYF2, TMEM123, AMIGO2, CADM3, PACSIN3, ATP6V1A, DRAM2, MDGA1, AGAP1, SEH1L, ZNRF1, FAM131B, AGFG1, XKR4, COA6, POGLUT1, MED9, COG3, RASGRP1, STIL, GRK6, BRD4, RECK
Column: mmc1.xls-Sheet1-Unique_for_StarBase

Genes (143): DIO1, SLC8B1, HAS1, KRT31, TIMM22, GUCY1B1, LUZP2, INSYN2B, IGSF23, XPNPEP2, PLCD4, CD200R1L, CNDP2, UGT2A2, TBX22, TMED5, NEURL3, PRR16, HSD17B13, NUTF2, UGT2A1, PPP1R3E, AIF1L, H2BC21, INAFM2, DRAXIN, TMIE, TTI1, PPP3R2, CASTOR2, MMP9, ABT1, MTX3, KCNAB1, NRK, TMEM177, PEX5, PROKR2, IYD, DIXDC1, HYPK, PHF14, TAF7, HK3, ADRA1A, SRRM3, HGH1, CCNJ, PPP1R14C, TCHH, ERBIN, ADD2, MORC4, TTC4, KNG1, EYA2, JAG1, NEK4, SOWAHB, SLC1A2, KIF9, EPC1, EWSR1, NAA60, BTG1, NCKAP5, RHBDD2, BTBD16, SH3BP4, POLDIP2, CD22, ATOSA, TRAF5, GABRB3, SLIT2, B3GALT6, UXT, ENSA, CEMIP2, OTUD7B, HFM1, WDR37, TPX2, UFL1, TTC9, SLC38A9, GABBR1, MCOLN2, PTCHD4, MOV10L1, CDC123, TRIM23, IMP3, CCDC70, CST6, CYBB, TLR8, CNOT11, NOVA1, APOLD1, TCF23, CYP1A1, TMEM184C, DDX6, MPV17L, TMEM132B, ABCD3, GLOD4, COX8C, FLCN, ATG2B, GRK1, B9D2, DNALI1, DHTKD1, CD83, TBX4, PPP1CC, VSTM4, ASB1, CACNG6, FAM149A, PRR5L, JPT1, TEDC2, CD2AP, RORA, INPP4B, GALNT1, FGD4, PTPN3, SPG21, GJD2, RHBDF1, SRSF3, CFAP97D2, MIEF1, PHKA1, PPP1R3D, RAB8A, CCR3, SCOC, QRSL1
Column: mmc1.xls-Sheet1-Unique_for_miRDB

Genes (102): GPRIN3, AGO1, PRELID2, B3GAT1, ATXN7, MIF4GD, ZNF462, KCNJ13, ADGRL2, ACACB, LRRC75A, TMEM156, NEK8, HOXB5, CDC42SE1, PRSS8, PRR19, ROBO1, HAGH, XIAP, AGO4, SAMD5, LMO4, SPRY3, LTBP4, ATP2B1, TCF25, PRELP, SCUBE2, GDAP1L1, BMPR2, CPNE4, EPM2AIP1, RNF146, RER1, JOSD1, YPEL3, LCOR, DGKH, WDR91, C6orf132, CNBP, FLNB, CTDSPL2, CCNH, IL1RAPL1, APH1A, TCF7L1, INTS13, SORD, ANGEL2, ZC3H10, CHST11, RNF185, SYT14, WNT2B, LHX8, FOXP2, CCDC85C, SFPQ, TIMM23, SELENOW, HSPBAP1, SNX12, PLEKHG3, CSRNP3, RXRB, VWA5B1, HM13, ETV6, PPP1R27, SPRY1, SOCS7, ZBTB20, SCYL1, EMSY, OTP, PDE3B, PSME3, HTRA3, GDPD5, DYNLL1, NEMP2, PWWP2A, GMEB1, CHEK2, ADAP1, KCNA6, KLKB1, ZSWIM6, METTL15, BCL2L12, ABCF3, SCRT2, RTL3, SLC9A5, KLHL24, CREB3L3, UQCC6, PHB1, UCKL1, RIMS3
Column: mmc1.xls-Sheet1-Unique_for_TargetScan

Genes (104): PURB, DNAJB12, BUD23, DNAJB14, BAX, SOX11, NUAK1, ADCY1, AMD1, PCDH9, CLMN, SCN3A, ZFAND5, CNR1, PPP1R9A, CX3CL1, MRPS17, USP10, APLN, TLK1, CALM1, RCOR1, ITCH, GCNT2, REEP1, DAZAP1, NOL4, MXD3, GNB5, IGF2BP1, SAP130, YWHAH, ENOX1, MIGA1, SYNE3, SESN2, EPB41L5, CHPT1, RBFOX2, NDN, UQCC1, MOB2, MRPL57, NPLOC4, TROAP, DPY19L1, CD38, HPGDS, FAM124A, NNT, FGF4, FZD10, GLCCI1, SS18L1, MADD, NFYA, DCAF7, PPM1G, CSNK1G1, FNBP1, MYCBP2, LYSMD3, CBLB, PPIH, VSIR, HIC1, PSIP1, PRC1, PAFAH1B1, PNMA2, SCCPDH, APBB1, QRICH1, KCNA2, DDX19B, CCDC117, DTX3, TET2, STXBP5, CD164, GJC1, RPS15A, CBS, FZD6, TSPAN5, BRCA1, SLC12A2, EIF2B2, NEMP1, DMXL2, RBM26, MLLT6, CYP1B1, CDKN1A, RMND5A, GABPB1, SMIM10L1, TRAK1, FZD5, SNX8, GRHL1, ADAM10, MOB1A, STRBP
Column: mmc1.xls-Sheet1-Common_for_StarBase_miRDB

Genes (80): SMAD2, SFXN5, MGA, PPP6C, ARX, TMED10, CACNA2D2, ETV1, ID2, EI24, GRB10, CELSR3, PAK2, JPT1, FBXO45, CDK17, TLE4, PIK3R1, FAM184A, OSTM1, TRAF4, KPNA6, OSBPL8, SPRED3, BTG2, ZFHX4, GPD2, DYRK2, ATXN7L3, TMEM64, SCN2B, USP47, HBEGF, SGSM2, BRPF1, FAM168B, VCAM1, IQGAP1, ANP32B, S100PBP, CDC37L1, BACE1, CSRNP1, ARIH1, VGLL4, BMPR1A, RGP1, PITX1, CDK19, FNDC5, FBXL15, NREP, MEPCE, IL7R, KALRN, DNMT3A, CDON, PUM2, PTPRR, FOXK2, AAK1, LPAR2, SUV39H1, ARHGAP35, SOX12, PAQR8, DLG3, TRAF1, SLC1A3, MPP2, PLAGL2, DNAJB1, TRIM3, PLEKHA3, EFNB3, MFSD2A, KCNJ4, UBFD1, NRXN1, RERE
Column: mmc1.xls-Sheet1-Common_for_StarBase_TargetScan

Genes (30): COLEC12, MOSPD1, WDR26, NFKBID, ITGA1, TRIM46, SMTN, LYPD3, TPT1, NUP153, DIP2A, MYO6, GRIK2, PAX6, LHX2, DCUN1D1, HOXC4, NTNG1, UBE2Q2, POU3F3, TMED7, CBLN2, VSNL1, ZFYVE1, NR2F2, DLG4, PNCK, ELF3, H2AZ1, LENG8
Column: mmc1.xls-Sheet1-Common_for_miRDB_TargetScan

Genes (73): TARDBP, KMT2C, KPNA3, NDUFA2, RTCB, SLC35F1, SSR3, ARHGAP32, ITGB1, ACAN, PPP2R2A, CALR, CUL3, ZFP36L1, TOR1B, PNPLA6, TOB1, FMNL2, GABARAPL2, SMG1, ZBTB18, ESCO1, GTF3C2, PCBP2, MAF, H2AX, NR2F1, GALNT7, TESK2, CNOT6, HIF1AN, FBXO42, STK17B, CREBZF, HDAC2, SAR1A, MAP3K1, RTN4, RUSC1, KMT2A, SALL1, PPP1R10, SLC25A3, FAM53C, PTPN9, NFIB, STK40, RUNX1T1, ARMC8, ANK3, CTNND1, OTUB2, CAMK2N1, HSF1, BRINP2, TENM4, TLN2, SNN, PPFIA3, GTPBP1, DYNLL2, SOAT1, NAA30, KIF5A, TENM3, SOX6, SNX2, CLTC, SSR1, NLN, SPATA2, RAB35, EIF4E
Column: mmc1.xls-Sheet1-Common_for_StarBase_miRDB_TargetScan

Paper: PMC11699353
